Paper: PMC9513139
Gene lists read by software from the paper's tables and supplementary files (Rummagene). Names were converted to human gene symbols, whatever the organism studied; row order is not kept.

Column: Table5.XLS-Sheet1-Unnamed_0; Table3.XLSX-Sheet1-Unnamed_0
Caption: Click here for additional data file
Genes (9): BUB1 BUB1B CCNA2 CDC20 CDC6 CDK1 KIF11 NCAPG PCLAF
